Paper: PMC9886283 (part 12 of 238)
Gene lists read by software from the paper's tables and supplementary files (Rummagene). Names were converted to human gene symbols, whatever the organism studied; row order is not kept.

Column: Table1.XLSX-target_module_up_symbol-Unnamed_178
Caption: Click here for additional data file
Genes (2481): AACS AADAC AAK1 AAMP AARSD1 AASDHPPT ABCB4 ABCC1 ABCC5 ABCE1 ABCF1 ABCG1 ABHD10 ABHD11 ABHD14A ABHD17A ABHD18 ABHD6 ABI3BP ABL1 ABT1 ACACB ACAD10 ACAD8 ACADVL ACAN ACAT1 ACKR4 ACOX3 ACP3 ACP5 ACSL1 ACTL6B ACTMAP ACTN3 ACTR3 ACTR3B ACTR6 ACVR2A ACVRL1 ACYP2 ADA2 ADAM12 ADAM22 ADAM23 ADAM30 ADAMTS1 ADAMTSL2 ADAP1 ADCY6 ADGRB2 ADH1A ADIRF ADM ADO ADORA1 ADPRH ADTRP AEBP1 AFG2B AFG3L2 AGK AGL AGPAT4 AGR2 AHCYL1 AIDA AIRIM AK2 AK5 AKAP11 AKAP13 AKAP17A AKAP5 AKAP7 AKAP8 AKR1B1 AKR1B10 AKTIP ALDH18A1 ALDH1A1 ALDH1A3 ALDH1B1 ALDH3B2 ALG12 ALG5 ALG6 ALKBH4 ALOXE3 ALPL AMBRA1 AMDHD2 AMOT AMPH ANAPC1 ANGPT1 ANGPT2 ANGPTL2 ANGPTL4 ANK2 ANKH ANKHD1 ANKLE2 ANKMY1 ANKMY2 ANKRD2 ANKRD6 ANO10 ANP32B ANP32E ANXA5 AOX1 AP1S2 AP2M1 AP2S1 AP3B2 AP3D1 AP4E1 AP4S1 AP5Z1 APBB3 APEX1 APEX2 APMAP APOBR APOD AR ARCN1 ARF1 ARF5 ARFGAP1 ARFGAP2 ARFIP2 ARGLU1 ARHGAP1 ARHGAP19 ARHGAP26 ARHGAP32 ARHGAP33 ARHGEF15 ARHGEF2 ARHGEF4 ARL2BP ARL3 ARL4C ARL4D ARL6IP1 ARL6IP4 ARL6IP5 ARMC1 ARMCX4 ARMCX6 ARPC1B ARPC2 ARPC3 ARPC5L ARRB2 ARSA ARSB ARSD ASAP3 ASB1 ASCC2 ASF1B ASGR1 ASH1L ASMTL ASPM ASPSCR1 ATAT1 ATF1 ATG13 ATG14 ATG9A ATMIN ATP10D ATP13A1 ATP1A3 ATP1B3 ATP2B3 ATP5F1B ATP5IF1 ATP5MC2 ATP5ME ATP5PO ATP6AP1 ATP6V1A ATP6V1C1 ATP6V1G1 ATP7A ATR ATRNL1 ATXN10 AURKAIP1 AVEN AVPR1A AXIN1 AZIN1 B3GALT2 B3GAT1 B3GNT2 B3GNT3 BACE1 BAG2 BAIAP2 BAIAP3 BARD1 BAZ1A BBIP1 BBLN BBS9 BCAP31 BCAT1 BCL11A BCL7B BCL7C BCL9 BDH2 BEND5 BET1L BEX4 BHLHE40 BICD1 BICD2 BID BIK BIRC5 BLCAP BLMH BLTP2 BMAL2 BMERB1 BMP4 BNC1 BNIP3L BORA BPGM BPHL BPNT2 BRAP BRCA1 BRINP1 BRMS1 BRSK2 BRWD1 BSN BSPRY BST2 BTBD1 BTBD3 BTBD8 BTG1 BTG3 BUB1B BUB3 BUD23 BZW1 BZW2 C12orf43 C1QBP C1S C1orf115 C1orf216 C1orf35 C2CD2 C2CD2L C2CD3 C2orf42 C3AR1 C6 C6orf62 CA14 CAB39 CAB39L CABP1 CACNA1C CACNA2D2 CACNB4 CACNG2 CACNG4 CALB2 CALCOCO1 CALD1 CALML3 CALY CAMLG CAMSAP2 CAMTA2 CAPN6 CAPZA2 CARD14 CARD9 CARS1 CASK CASP1 CASP10 CASP2 CASP3 CASP7 CASP9 CAVIN2 CBFA2T2 CBFA2T3 CBFB CBLB CBX7 CC2D1A CCDC106 CCDC15 CCDC170 CCDC177 CCDC25 CCDC88A CCDC88C CCL11 CCL2 CCL21 CCL22 CCNA1 CCNA2 CCNB2 CCNC CCND1 CCNF CCNG1 CCNG2 CCNI CCNJ CCNO CCP110 CCR1 CCR4 CCS CCT3 CCT8 CD14 CD160 CD226 CD300A CD300C CD302 CD3E CD4 CD47 CD55 CD59 CD68 CD82 CD9 CDC14B CDC25B CDC42BPA CDC6 CDCA3 CDH1 CDH20 CDH9 CDHR1 CDIP1 CDK1 CDK10 CDK4 CDK9 CDKAL1 CDKL1 CDKL3 CDKN1C CDKN3 CDON CEBPA CEBPD CELF3 CENPA CENPC CENPF CEP170B CEP55 CEP68 CEP70 CEP83 CEP97 CERK CERS6 CES1 CFAP20 CFB CFI CFLAR CGRRF1 CHAD CHAF1A CHCHD2 CHCHD3 CHD8 CHKB CHMP6 CHMP7 CHN2 CHP1 CHPF CHPF2 CHPT1 CHST12 CHST15 CHST3 CHSY1 CHTOP CIAO3 CIB2 CIRBP CLASRP CLCA4 CLCN6 CLDN1 CLDN11 CLDN15 CLDN4 CLEC16A CLIP4 CLP1 CMA1 CMAS CMKLR1 CMTM6 CMTR1 CNIH1 CNKSR1 CNKSR2 CNNM2 CNNM3 CNNM4 CNOT9 CNP CNPY3 CNTN1 CNTNAP2 COA1 COIL COL1A1 COL4A4 COL9A2 COMMD4 COMMD8 COPB1 COPS4 COQ3 COQ4 CORO1B COX11 COX15 COX6A1 COX7A2 CP CPEB1 CPLANE1 CPNE6 CPQ CPSF4 CPT2 CR1 CRADD CRCP CREB3 CREBZF CREG1 CRELD1 CRELD2 CREM CRHR1 CRIP1 CRLF3 CRY2 CSDC2 CSE1L CSF2 CSK CSNK1G3 CSNK2B CSPP1 CSRNP3 CTAGE9 CTBP1 CTC1 CTDSPL CTNNAL1 CTNNB1 CTPS1 CTSA CTSV CUBN CUEDC2 CUL1 CUL9 CXCL6 CXCR4 CYB5B CYBB CYP11A1 CYP2C18 CYP2D6 CYP4F11 CYP4F3 CYP51A1 CYTIP DAG1 DAP DARS1 DBF4 DCAF1 DCAF17 DCAF4 DCHS1 DCK DCLK2 DCP1A DCPH1 DCTN3 DCTPP1 DCUN1D4 DDIT4 DDR1 DDX18 DDX23 DDX25 DDX46 DDX49 DDX54 DDX56 DEDD DEK DELE1 DENND1A DENND1B DENND4B DENR DEPP1 DFFB DGCR2 DGKA DGKQ DHDDS DHX15 DIO1 DIO2 DIO3 DIPK2B DIXDC1 DKK3 DLG4 DLGAP5 DLK2 DMTF1 DMTN DNA2 DNAAF2 DNAH17 DNAH6 DNAI4 DNAJA1 DNAJA3 DNAJB14 DNAJB2 DNAJB5 DNAJC10 DNAJC22 DNAJC28 DNAJC8 DNAJC9 DNASE2 DNM1L DNM3 DNMT3B DNPH1 DNTTIP2 DOCK2 DOCK4 DOP1A DPF1 DPYSL4 DST DSTN DSTYK DTX4 DUSP1 DUSP12 DUSP4 DUT DVL2 DVL3 DYNC1LI1 DYNC1LI2 DYNC2LI1 DYRK3 E2F5 E2F8 EAPP EBI3 EBNA1BP2 ECD ECE1 ECHDC1 ECHS1 ECI1 ECI2 ECM1 EDEM1 EED EEF1B2 EEF1D EEIG1 EFCAB11 EFCC1 EGFL7 EGFR EGLN1 EGLN3 EGR3 EHBP1 EHD4 EHMT2 EIF2B1 EIF2S1 EIF2S2 EIF4B EIF4EBP2 EIF4G2 ELAVL1 ELAVL3 ELF5 ELK1 ELK3 ELOC ELOVL1 EMC2 EMC6 EMC8 EMP2 EMSY ENDOG ENO1 ENOPH1 ENPP4 ENTR1 ENTREP3 EPAS1 EPB41L1 EPB41L4B EPHA2 EPHA4 EPHB2 EPN3 EPPK1 EPS8 EPS8L2 ERH ERICH1 ERLIN1 ERMAP ERN1 ERO1A ERP44 ESPL1 ESRRG ETF1 ETFA ETNK1 ETV3 ETV6 EVL EXO1 EXOC3 EXOC5 EXOC7 EXOSC8 EXOSC9 EZH2 F10 FAM110B FAM110D FAM111A FAM117A FAM131B FAM13A FAM13B FAM168B FAM171A1 FAM20B FAM216A FAM222B FAM32A FAM50A FAM8A1 FAN1 FAP FARP1 FAS FASTKD4 FAT1 FBLN2 FBN2 FBXL18 FBXL5 FBXO11 FBXO3 FBXO38 FBXO42 FBXO7 FBXO9 FBXW4 FDFT1 FERMT1 FERRY3 FEZ2 FEZF2 FFAR3 FGD6 FGF14 FHIP2B FHL5 FHOD3 FIBP FICD FIG4 FILIP1L FIS1 FKTN FLAD1 FLG FLNA FLOT2 FLRT3 FLT1 FMNL1 FMO1 FMOD FMR1 FN3KRP FNDC3A FOSB FOXC2 FOXF2 FOXI1 FOXJ1 FOXJ2 FOXN2 FOXO3 FOXO4 FPGS FPGT FRG1 FRS3 FRYL FUS FUT9 FXR1 FYB1 FZD1 FZD2 FZD3 FZD7 G3BP1 GAA GAB2 GABBR2 GABRA2 GABRA3 GABRA5 GABRD GABRE GAD2 GADD45A GADD45G GAGE1 GAK GALNT1 GALNT10 GAN GANAB GAR1 GAREM1 GATD3 GBP1 GCAT GCC2 GCLM GDAP1 GDF11 GDI2 GDPD3 GDPD5 GEMIN4 GET1 GFOD1 GFOD2 GFUS GGCT GIMAP6 GINS1 GINS2 GINS3 GINS4 GJC1 GJC2 GLB1 GLI2 GLI3 GLOD4 GLRX GLS GLUL GMDS GMPPA GNA13 GNA14 GNA15 GNAO1 GNAZ GNB2 GNG10 GNL3L GNLY GOLGA1 GOLGA3 GOLGB1 GORASP2 GOT1 GPAA1 GPALPP1 GPATCH2L GPATCH8 GPC1 GPD1L GPLD1 GPN2 GPR143 GPR153 GPR176 GPR22 GPR37 GPR63 GPR87 GPRASP1 GPRASP3 GPRC5A GPRC5C GRAMD1B GRAMD2B GRB10 GREB1L GRHPR GRIA4 GRIN1 GRM3 GRWD1 GSPT1 GSR GSTA3 GSTM2 GSTZ1 GTF2E1 GTF3C4 GTSE1 GYG1 GYS1 H1-2 H2AC18 H2AC25 H2AJ H2BC12 H2BC9 HAGH HAL HAPLN2 HARS1 HAUS4 HAUS6 HBB HCFC1R1 HCLS1 HCN2 HDAC2 HDAC3 HDAC5 HDAC9 HDGF HEMK2 HERC2 HERC6 HES2 HEY1 HIGD1A HIKESHI HINFP HINT1 HIPK2 HIRIP3 HIVEP1 HK1 HK2 HLA-DMB HLA-DPB1 HLA-DRA HLTF HLX HMCES HMGB3 HMGCR HMGN1 HMGN2 HMOX1 HNRNPA1 HNRNPA2B1 HNRNPAB HNRNPF HNRNPL HOXA2 HOXA3 HOXA4 HOXA5 HOXA6 HOXC5 HOXC6 HOXC8 HP1BP3 HPGDS HPS1 HPS5 HPSE HRAS HRH3 HROB HS2ST1 HS6ST1 HSD11B1 HSD17B12 HSD17B8 HSF2 HSP90AB1 HSPA12A HSPA4L HSPA9 HSPB3 HSPB8 HSPD1 HSPE1 HTR1E HUS1 HYOU1 IARS1 IARS2 IBTK ICAM3 ICE1 ICMT ICOSLG ID2 IDE IDH1 IDH2 IDO1 IDS IER3 IFI27 IFI35 IFI44L IFIT1 IFIT3 IFNAR1 IFNGR2 IGF2R IGFBP5 IGSF1 IGSF9B IK IKBKE IKZF1 IKZF2 IL13RA1 IL15RA IL16 IL18R1 IL36R IL3RA IL6R IL7 ILF3 ILK IMPA1 IMPDH1 IMPDH2 INHBA INKA2 INPP4A INPP4B INPP5J INSIG2 INTS13 INVS IP6K1 IPO5 IQSEC2 IRAK3 IREB2 IRF2BP1 IRF3 IRF6 IRF9 IRS1 IRX5 ISG15 ISG20 ISYNA1 ITFG1 ITGA3 ITGA6 ITGA7 ITGA9 ITGAL ITGB3BP ITGB7 ITGBL1 ITM2B ITPR1 ITPRID2 ITSN2 IVNS1ABP JCHAIN JMJD1C JMJD4 JMJD6 JOSD1 JUNB KALRN KANSL1L KARS1 KATNA1 KBTBD4 KCNA1 KCNA5 KCNC1 KCNC4 KCND1 KCNH6 KCNIP1 KCNIP2 KCNJ10 KCNJ3 KCNJ8 KCNJ9 KCNK10 KCNK15 KCNK5 KCNK7 KCNMB3 KCNN4 KCNQ2 KCNV1 KCTD12 KCTD13 KCTD15 KCTD20 KCTD5 KDM5A KDM6B KHDRBS1 KHDRBS2 KIAA0232 KIAA0319 KIAA0753 KIAA1549L KIDINS220 KIF15 KIF16B KIF17 KIF18B KIF20A KIF2C KIF3C KIF4A KIF5B KIFBP KIT KL KLF13 KLF4 KLHL18 KLHL24 KLK11 KMT5B KNOP1 KPNA2 KPNA6 KRT10 KRT19 KRT37 KRT6A KRT76 KRT8 KYNU LAIR1 LAMA3 LAMC2 LAMP1 LAMP3 LAMTOR3 LAMTOR5 LAPTM4B LARP4 LARP4B LARS1 LASP1 LATS1 LCAT LCMT2 LCP1 LETMD1 LGALS8 LGI1 LGMN LHFPL6 LIG1 LIG4 LIMK2 LIMS2 LIN37 LIN7B LIN7C LIPA LLGL1 LMO2 LMOD1 LNPEP LOXL1 LOXL2 LPAR3 LRBA LRIG2 LRP2BP LRRC20 LRRC32 LRRC49 LRRC59 LRRC8D LRRC8E LRRFIP1 LRRFIP2 LRRK1 LSM1 LSM14B LSM3 LSM4 LSM6 LSM7 LSM8 LSR LTBP2 LTBP3 LTBP4 LTF LYN MACROD1 MAD2L1 MAFF MAG MAGED2 MAGOH MAGT1 MAK16 MALT1 MAN2A1 MANSC1 MAP1LC3B MAP2K3 MAP2K6 MAP3K10 MAP3K12 MAP3K2 MAP3K3 MAP3K4 MAP4 MAP4K5 MAP9 MAPK1 MAPK14 MAPK6 MAPK8IP2 MAPK9 MAPKAPK2 MAPRE2 MARK1 MAST1 MAST3 MAU2 MBIP MBTPS1 MCAM MCF2 MCL1 MCOLN1 MCRS1 MCTP1 MDM2 MDM4 ME1 ME3 MECOM MECP2 MED1 MED15 MED22 MED25 MED28 MEF2C MEGF8 MELK MEN1 MERTK METAP1 METTL25B METTL2B METTL4 MEX3D MFGE8 MFNG MGAT2 MGAT3 MGRN1 MIA3 MICA MICAL2 MICALL1 MID1 MILR1 MINDY2 MIPEP MKI67 MKRN2 MLF1 MLLT11 MLX MLXIP MMACHC MMP1 MMP2 MMP24 MMP27 MMP28 MNT MOB1A MOB3B MOCS1 MOG MON1B MORF4L2 MOSPD2 MPDU1 MPG MPHOSPH10 MPHOSPH9 MPP1 MPZL1 MRC2 MRGBP MROH7 MRPL17 MRPL20 MRPL23 MRPL3 MRPL40 MRPL42 MRPS15 MRPS2 MRPS33 MRPS34 MRPS35 MRPS7 MRS2 MSH3 MSRB1 MSRB2 MTAP MTHFD2 MTHFD2L MTHFS MTIF2 MTMR14 MTMR2 MTMR3 MTO1 MTR MTSS1 MUC5B MUTYH MVP MX1 MYB MYBL1 MYCBP2 MYCT1 MYG1 MYH11 MYH14 MYL12B MYL5 MYLK MYO1B MYO1F MYO5A MYO7A N4BP1 N4BP2L1 N4BP3 NAA15 NAAA NABP1 NACA NACC2 NAE1 NAIP NALF2 NANS NAP1L4 NAPA NAXD NBN NBPF10 NBR1 NCALD NCAPG2 NCAPH NCBP2 NCOA2 NCS1 NCSTN NDC1 NDUFA10 NDUFA6 NDUFA8 NDUFB11 NDUFB4 NDUFC1 NDUFS1 NDUFS3 NEB NEBL NECAB2 NECTIN1 NECTIN3 NEK11 NELFA NELFB NETO2 NEURL1 NEUROD2 NEUROD6 NFATC2IP NFATC3 NFATC4 NFIB NFKB2 NFKBIE NFKBIL1 NFS1 NFYC NGFR NHERF2 NHLH1 NHLRC2 NHP2 NIPA2 NIPSNAP1 NIPSNAP3B NLGN1 NLRX1 NNAT NNT NOCT NOL4 NONO NOP16 NOP2 NOTCH1 NOTCH4 NOVA2 NPR3 NPY NR2E1 NR2F2 NR3C1 NR4A2 NR4A3 NR6A1 NRDC NRDE2 NREP NRG1 NRP2 NSF NT5DC3 NT5M NTAN1 NUAK1 NUBPL NUCB2 NUDT1 NUDT3 NUDT9 NUMA1 NUP205 NUP43 NUP58 NUP62 NUP88 NVL NXPE3 NXPH4 OAT ODR4 OFD1 OGDH OMG OPCML OR12D3 ORAI2 ORC3 ORMDL2 OSER1 OSGEPL1 OSGIN1 OTUD3 OXSM P2RX1 P3H4 P4HA2 P4HB P4HTM PABPC1 PACC1 PACS1 PADI2 PAF1 PAFAH1B1 PAFAH1B3 PAFAH2 PAICS PAK1 PAK5 PALM PANK2 PARL PARN PARP1 PARP11 PARP2 PARP4 PASK PAX3 PAXBP1 PBXIP1 PCBD1 PCBP1 PCDH8 PCDHA9 PCDHB11 PCDHB3 PCGF1 PCGF3 PCK2 PCLAF PCLO PCMTD2 PCNP PCNT PCNX4 PCOLCE PCOLCE2 PCYOX1L PCYT1A PCYT1B PCYT2 PDCD4 PDE10A PDE1B PDE4A PDE6B PDE7B PDE8B PDGFA PDGFB PDIA3 PDIA5 PDK2 PDLIM2 PDLIM4 PDLIM7 PDPR PDS5A PDS5B PDZD2 PDZD8 PEBP1 PEF1 PELO PER1 PERP PEX3 PFAS PFKFB1 PFKL PGAM1 PGAP3 PGD PGGT1B PGM5 PGRMC1 PGRMC2 PHB1 PHC1 PHC3 PHF1 PHF20L1 PHF21A PHIP PHKA1 PHKB PHTF1 PHYH PHYHIP PI3 PI4K2A PIAS2 PIAS4 PIGG PIGP PIGR PIK3C3 PIK3R3 PILRA PIP4K2B PIP4K2C PITRM1 PJA1 PKD1 PKD2 PKIG PKMYT1 PKN2 PKP3 PLA2G15 PLA2G7 PLAC8 PLAG1 PLAU PLAUR PLCB3 PLCG2 PLEKHA2 PLEKHB2 PLEKHG6 PLEKHH3 PLN PLP2 PLPPR4 PLS1 PLSCR1 PLSCR4 PLTP PLXNA1 PLXNB1 PMAIP1 PMPCB PMS1 PNKP PNMA8A PNOC PNRC1 POLA2 POLL POLR2C POLR2D POLR3C POMGNT1 PON3 POP4 POP7 POU2F1 POU3F3 PPARD PPFIA3 PPFIA4 PPFIBP1 PPIA PPIB PPID PPIE PPIH PPIP5K2 PPME1 PPOX PPP1CA PPP1CC PPP1R12A PPP1R12B PPP1R13B PPP1R13L PPP1R16B PPP1R37 PPP1R7 PPP1R8 PPP2R3C PPP2R5B PPP3CC PPP4R1 PPP6C PPP6R3 PPWD1 PRDM10 PRDM2 PRDX3 PRELP PRG4 PRKAB2 PRKACA PRKCA PRKCQ PRKCZ PRKD3 PRKDC PRKG1 PRKN PRKRA PRMT1 PRMT5 PROM1 PRORP PROS1 PROZ PRPF39 PRPF40A PRPH2 PRPS2 PRPSAP1 PRPSAP2 PRR15L PRRG2 PRRG4 PRSS16 PRSS53 PRUNE1 PSAP PSAT1 PSIP1 PSMA3 PSMA6 PSMB9 PSMC4 PSMD1 PSMD14 PSMD8 PSMD9 PSME2 PSMF1 PSMG1 PSMG2 PSRC1 PSTPIP2 PTAFR PTCD3 PTCH1 PTDSS1 PTGDR PTGER2 PTGER3 PTGES PTGES2 PTGES3 PTK2 PTOV1 PTPN12 PTPN14 PTPRH PTPRO PTPRT PTTG1 PUM3 PURA PUS7L PWP2 PXDC1 PXMP2 PXN PYGM QDPR QPRT QSER1 QTGAL R3HCC1L RAB11B RAB11FIP2 RAB11FIP5 RAB1B RAB21 RAB23 RAB29 RAB2A RAB31 RAB4A RAB5IF RAB6B RABAC1 RABGAP1L RABGGTA RABGGTB RABIF RACGAP1 RAD50 RAD9A RAI14 RALGAPA1 RALGDS RALGPS2 RALY RAMP2 RANBP10 RAP1A RAP1GAP RAPGEFL1 RAPSN RARG RARS1 RASA1 RASAL2 RASGRP3 RASL10A RASL11B RASL12 RB1 RBFA RBKS RBM10 RBM14 RBM15B RBM23 RBM4 RBM41 RBM47 RBM5 RBMS1 RBMX2 RBP4 RBPMS RCAN1 RCBTB1 RCN1 RCOR1 RDH14 REEP4 REL RELB REM1 REPIN1 RETREG2 RETREG3 REV3L RFK RFNG RFX7 RGL1 RGS12 RGS14 RHCE RHOA RHOH RIOK2 RIOX2 RIPOR1 RITA1 RMC1 RMDN1 RND2 RNF115 RNF125 RNF19A RNF24 RNF4 RNF40 RNFT2 RNMT ROBO4 ROCK2 ROGDI ROR1 RPA1 RPA4 RPE RPF1 RPL13 RPL13A RPL17 RPL18 RPL26L1 RPL27A RPL30 RPL31 RPL35 RPL35A RPL36AL RPL37A RPL38 RPL7A RPN1 RPP30 RPP38 RPP40 RPS13 RPS14 RPS15A RPS16 RPS19 RPS23 RPS24 RPS27A RPS27L RPS29 RPS3A RPS4X RPS6KA1 RPS6KB1 RPUSD2 RRAGB RRP1B RRS1 RSAD1 RSAD2 RTF1 RTF2 RUFY1 RUNDC3A RUNDC3B RUNX1T1 RUSC2 RUSF1 RUVBL1 RWDD1 RWDD2B RWDD3 RXYLT1 RYR2 S100A13 S100A3 S100B S100PBP SACK1E SACM1L SACS SALL2 SAMD14 SAMD4B SAMHD1 SAP130 SAT1 SATB1 SAV1 SAXO6 SBF1 SCAF4 SCAMP5 SCD SCN3B SCN7A SCN8A SCNM1 SCNN1D SCP2 SCPEP1 SCYL2 SDHAF1 SDHAF3 SDHB SEC13 SEC23IP SEC24C SEC31A SEC61A1 SEC61A2 SEC61G SECISBP2L SEH1L SEL1L3 SELE SELENBP1 SELENOT SELENOW SELL SEMA3F SEMA3G SEMA4D SEMA6C SENP3 SEPHS2 SERGEF SERP1 SERPINA1 SERPINA5 SERPINB13 SERPINB6 SETD1A SETD2 SETD4 SETDB1 SETMAR SEZ6L SEZ6L2 SF3B5 SFRP1 SFRP5 SGCA SGCB SGCD SGK1 SGSM2 SH2D3A SH3BGRL SH3GLB1 SHFL SHMT2 SHROOM2 SIK3 SIL1 SIRT1 SIRT2 SIRT4 SIT1 SKIC2 SKP1 SLBP SLC10A3 SLC11A2 SLC12A4 SLC12A6 SLC14A1 SLC14A2 SLC15A3 SLC19A2 SLC1A3 SLC20A1 SLC20A2 SLC22A17 SLC22A5 SLC24A2 SLC25A1 SLC25A22 SLC25A32 SLC25A37 SLC25A44 SLC26A6 SLC27A2 SLC27A6 SLC28A3 SLC2A4RG SLC30A9 SLC34A2 SLC35A3 SLC35A5 SLC35E2B SLC35F6 SLC38A12 SLC38A7 SLC39A6 SLC41A3 SLC43A3 SLC4A3 SLC4A7 SLC66A2 SLC67A1 SLC6A12 SLC6A13 SLC6A8 SLC6A9 SLC7A1 SLC7A10 SLC7A7 SLC8A2 SLC9A2 SLC9A8 SLCO2A1 SLIRP SLIT3 SLITRK3 SLITRK5 SLK SMAGP SMARCA2 SMARCA5 SMARCC1 SMARCE1 SMCHD1 SMG9 SMPX SMS SMUG1 SMYD3 SNAPC2 SNAPC3 SNAPC4 SNCAIP SNCB SNCG SNRPB2 SNRPD1 SNRPD2 SNRPE SNRPF SNRPG SNRPN SNUPN SNW1 SNX11 SNX24 SNX27 SNX5 SNX6 SOAT1 SOCS2 SOD1 SOD2 SORBS3 SORD SOSTDC1 SOWAHC SOX18 SOX3 SP100 SP140 SP140L SPA17 SPAG4 SPAG9 SPARCL1 SPAST SPATA2 SPATA7 SPATS2L SPC25 SPCS1 SPCS3 SPDL1 SPEN SPG21 SPI1 SPIDR SPOP SPP1 SPTBN1 SPTBN4 SPTLC2 SQLE SQOR SQSTM1 SRBD1 SRC SRGAP3 SRP54 SRP72 SRPK3 SRPRB SRRM1 SRSF10 SRSF3 SRSF4 SRSF7 SSBP1 SSBP2 SST SSX7 ST18 ST3GAL2 ST3GAL5 ST6GALNAC2 ST7 ST8SIA3 ST8SIA5 STAM STAM2 STAMBP STARD8 STEAP1B STIL STIMATE STK16 STK24 STK38 STK39 STMN3 STOML1 STRADA STS STX12 STX4 STX6 STX7 STX8 STXBP1 STXBP3 STXBP5L STXBP6 SUCLG2 SULF1 SULT1A2 SUSD4 SWAP70 SYK SYMPK SYNC SYNE3 SYNGR2 SYNGR3 SYNJ1 SYT13 SYT5 TAB2 TACC3 TAF5L TAF6L TANK TAOK2 TAP1 TARS1 TAS2R16 TATDN2 TAX1BP1 TAX1BP3 TBC1D22A TBC1D4 TBCB TBK1 TBKBP1 TBL2 TBL3 TBP TBPL1 TBR1 TBX19 TBX2 TBX21 TBXA2R TCEA2 TCEAL4 TCERG1 TCF7 TCN1 TCN2 TCP1 TCP11L1 TCTN1 TCTN3 TEAD3 TEDC2 TEK TEKT2 TERF2IP TERT TEX10 TEX2 TFCP2 TFF3 TFPI TGDS TGFBR2 TGS1 THAP10 THAP12 THBS2 THOC6 THUMPD2 THY1 THYN1 TIA1 TIAM1 TIMM8B TIMP2 TINF2 TJP3 TM4SF1 TM9SF3 TMBIM6 TMCC2 TMCO1 TMED2 TMED3 TMEFF1 TMEM109 TMEM127 TMEM147 TMEM14A TMEM151B TMEM214 TMEM222 TMEM242 TMEM243 TMEM248 TMEM33 TMEM39B TMEM41B TMEM43 TMEM50A TMEM50B TMEM70 TMEM74B TMEM97 TMEM9B TMLHE TMPO TMPRSS4 TMX2 TNC TNF TNFAIP8 TNFRSF10B TNFRSF12A TNFRSF1A TNFRSF4 TNFSF12 TNN TNPO2 TNRC6B TOMM22 TOMM34 TOP2A TOPBP1 TOR1AIP1 TOR3A TOX4 TP53 TP73 TPCN1 TPD52L2 TPM4 TPO TPPP TPX2 TRA2B TRAF3IP3 TRAF5 TRAK2 TRANK1 TRAPPC11 TRAPPC14 TRAPPC3 TRAPPC6A TREX2 TRHDE TRIAP1 TRIB1 TRIM13 TRIM2 TRIM23 TRIM28 TRIM36 TRIM5 TRIP11 TRIP13 TRMT13 TRMT2A TRMT61A TRO TROAP TRPC4 TRPC6 TSC22D3 TSC22D4 TSEN2 TSG101 TSGA10 TSHZ2 TSKS TSKU TSLIG2 TSLIG3A TSNAXIP1 TSPAN4 TSPAN8 TSPYL1 TSPYL2 TST TTBK2 TTC17 TTC22 TTC31 TTLL12 TTN TTYH1 TUBB TUBB4B TUBGCP4 TULP3 TUSC2 TUT4 TUT7 TVP23B TXLNG TXN TXNL4A TXNRD2 UAP1 UBA1 UBA2 UBA7 UBE2B UBE2C UBE2E1 UBE2G1 UBE2H UBE2S UBE2W UBE2Z UBE3A UBE3B UBE4A UBL4A UBOX5 UBQLN2 UBR2 UBTD1 UBXN6 UCHL1 UGCG UGGT1 UGGT2 UGP2 UMPS UNC119 UNC13A UNC5C UNC93A UNC93B1 UNKL UPF3A UPF3B UPP1 UQCRFS1 UQCRH USP10 USP12 USP14 USP27X USP36 USP49 USP7 USP8 USPL1 UTP11 UTP25 UTRN VAMP8 VAPB VARS1 VAT1 VAV2 VCAN VCP VDAC1 VDAC3 VEGFB VIL1 VKORC1 VPS11 VPS16 VPS26A VPS37C VPS39 VPS41 VPS4A VPS53 VPS72 VWF WASHC4 WASHC5 WBP1L WDR1 WDR13 WDR43 WDR45 WDR7 WDR73 WDTC1 WFDC1 WFDC2 WFS1 WNT4 WNT5A WNT5B WWC2 XPNPEP3 XPO1 XPO7 XPOT XRCC5 XRCC6 YJU2 YOD1 YPEL5 YRDC YTHDC1 YTHDF1 YWHAE ZBED2 ZBTB18 ZC3H12A ZC3H3 ZDHHC17 ZFAND1 ZFAND5 ZFC3H1 ZFHX3 ZFP2 ZFP36 ZFP69B ZFPL1 ZFR ZFYVE9 ZMAT3 ZMYM2 ZMYM3 ZNF106 ZNF112 ZNF134 ZNF140 ZNF154 ZNF180 ZNF184 ZNF200 ZNF211 ZNF222 ZNF225 ZNF232 ZNF234 ZNF235 ZNF24 ZNF266 ZNF267 ZNF273 ZNF277 ZNF280B ZNF304 ZNF329 ZNF34 ZNF343 ZNF354A ZNF391 ZNF428 ZNF430 ZNF44 ZNF440 ZNF451 ZNF536 ZNF550 ZNF552 ZNF557 ZNF571 ZNF580 ZNF589 ZNF609 ZNF623 ZNF638 ZNF688 ZNF696 ZNF75D ZNF771 ZNF783 ZNF79 ZNF83 ZNF839 ZNHIT3 ZNRD2 ZSCAN9 ZSWIM8 ZW10 ZWINT ZXDC ZZEF1
